Paper: PMC11711495 (part 1 of 8)
Source: Rummagene, which extracts columns of genes from supplementary tables. Genes are given as human symbols even where the study used another organism, and not in the table's order.

Column: 41467_2024_54715_MOESM4_ESM.xlsx-Sheet1-Gene_name
Genes (2103): RPL32, PLEKHA1, LINGO1, RPS13, LRRTM4, DAAM2, WASF3, GNB5, PAQR6, FAM107B, PPT1, NDUFB11, PITPNC1, NGRN, KCNB1, ELOC, HNRNPUL2, CLASP2, RASGRF2, RETREG1, MYO9B, CDC34, HOPX, CDC37, FRMD4A, NGEF, UBC, SERPINE2, SCN2A, TFDP2, NDEL1, APC2, CEBPD, PCDHGA1, GRID1, SLC4A3, TSPAN3, LSM14B, GPM6A, SYNJ1, FAM131B, RAPGEF5, GOT1, PPP1R14A, YWHAG, KLHDC3, MIF, GRB2, ABHD8, EGR1, NDUFB5, MAGEE1, RPS12, HMGCR, WASF1, RPS28, GRM3, FAXDC2, SLC38A2, TPRG1L, MAZ, NUDC, ATP6V1A, MAML2, CBR1, NEURL1, TBCB, RPS27A, TTLL7, CELF2, PCLO, MAG, SERPINF1, GABRA1, CHD3, TEF, FBXL16, CDK17, PCDH10, ELF2, SLITRK4, YWHAZ, PLK2, SLC25A5, CACNG8, PITPNM2, C3, PMP2, APOL2, KCNIP2, PRXL2A, RNASE1, AIFM3, SIRPA, SUN2, KLHDC2, RPL12, KCNS1, AP1S1, NDUFS7, PHYHIPL, RAB3C, TSC22D1, SLC30A3, ATP6V1G2, ASTN1, GAP43, NLGN2, FBXO44, KCNC1, PNCK, PKP4, PRRC2B, DPF1, CACNA1B, NDUFA13, NUDT4, ABHD12, CISD1, RPL3, IQSEC1, NCALD, REEP1, UBA1, MAPRE2, ZER1, PFKL, NR2F1, SCG3, SLC25A6, ANXA6, CCT6A, ARGLU1, LPAR1, CDC123, C1orf115, STMN4, SOBP, ARHGEF7, LRP4, SERINC3, NDUFS2, GAPDH, NAA10, PNMA2, APMAP, UHMK1, PPP3CA, REEP5, ATP1A2, RAB6B, FBXO2, REX1BD, STX1B, GRAMD1B, PRR36, LRRC7, TERF2IP, SERP2, SLIT2, AP2A2, WDR47, CRTC1, COX7A2L, JUND, PLCD3, NCS1, PRKDC, MICAL2, KIF1A, VAPA, BCAS1, EIF4A2, C11orf87, APOE, NDN, SLC24A2, ELAVL4, SOX8, UQCRC1, FXYD7, MAP2K4, NAV2, CAMK1D, PSMB6, PAM, RFTN1, RORA, NEDD4L, CYC1, ITPK1, KLC1, CSMD3, CPLX1, ATP6V1B2, ELMOD1, YPEL5, RGS7, HECTD4, BLCAP, BICD1, ZEB2, SUB1, SPINT2, PFKM, LGI3, LIPA, GET3, KIF5C, CPLX2, PRKAR1A, BEX4, AFF3, KCND3, KIAA1549L, DLC1, GAS7, COX7A1, CAMK2N1, MAP1LC3B, DPYSL2, JPT1, ACTG1, GPR162, STUB1, RHPN1, TMEM59L, BLOC1S1, SYNE1, HERC1, SELENOW, GRIP1, SORBS2, LAMP5, PCP4, TMEM160, HNRNPDL, EEF2, CTNNA3, SLC22A17, VGF, UROS, ST18, RASD1, RHOBTB3, ROGDI, SUPT16H, DTNB, GJA1, SNAP91, PYGB, CELSR2, SSX2IP, RTN1, PRPF19, RPS24, SOX5, RGS4, SPTBN1, CRYM, GPX4, R3HDM1, SMARCD3, MT-CO2, ANXA7, DENND6B, HNRNPK, EPAS1, POLR2K, ALDOC, TPT1, MTUS2, AGBL4, ENO1, TCEA2, SRP14, MADD, CLTA, RYR3, AZIN1, PCBP1, SYT4, SNU13, YPEL3, ATP6V1G1, PIN1, IQSEC3, FRY, STAG1, HARS1, DOCK10, NRXN1, CSRP1, RPL13A, NDUFA6, PDCD5, MCTP1, EEIG1, UNC5C, HK1, PRRT1, MOAP1, USP33, LY6H, ATP5PB, PAIP2, RABAC1, SLIT1, VWA1, PPP2R2C, TOX, TXN, GAS6, TAMALIN, ZDHHC20, EIF5, VSTM2A, PTGDS, ALDH1L1, MDH2, GHITM, GRIN2B, CLSTN3, TPPP3, MAP2K1, MYL6B, GSTO1, CSNK1E, PACSIN1, PLAAT3, TTBK2, HSPA13, EFHD1, CHRM3, PIANP, NDFIP2, THRB, WBP2, PJA2, MAPRE3, STOM, EPHA4, PPP3R1, NDUFS1, PPP1R7, GPX3, NAPEPLD, RAD21, TRIM37, EID1, CACNB3, RPL34, VIM, P4HTM, EPHB6, CEP126, FGFR1OP2, SLC2A3, PTPRT, CEND1, KIF1C, NACAD, B4GALNT1, ATP6V1H, DGKI, ADGRG1, RPS10, LMBRD1, SYNGR1, HHATL, SOD2, SORBS1, STMN3, FSCN1, MYRF, MED10, PPP1R9B, GABBR2, SLCO3A1, MFSD6, WFS1, DDX24, PSIP1, CD9, POLR2F, LUZP1, EIF3K, AGAP3, BIN1, PLCB1, CFL1, RNPS1, CASKIN1, PCMT1, ACSL4, DPP10, CNTN5, RUFY3, ID2, DYNC1H1, ATP6V1D, CPEB4, RGS6, SEMA4D, DMD, TUBG2, PTK2, AHNAK, SORL1, FDX2, CTNNA2, NKX6-2, DYNLRB1, BEX1, NABP2, EIF1, TCF25, DDN, TNK2, JAM3, EIF1B, MGLL, PGAP4, FKBP1A, COX7A2, SRP9, DTX3, PLD3, SEZ6L, CCT7, PFKP, CPT1C, MPPED1, TOMM34, ENC1, PTPN5, HINT3, ATP2B1, H2AZ1, PCDH19, ACTR1A, DGCR2, HBA1, ATP5ME, FZD3, YARS1, HSPA2, FAT3, RAPGEF3, FKBP5, KIF5B, CACNB1, PREPL, ATP6AP2, PKIG, SLC6A17, EHD3, FUT9, MLLT11, UQCR11, ZNF609, SNRPD2, XRCC6, TUBA1B, CRYAB, TYRO3, TENM3, RPS19, BAALC, RTN3, EIF4G2, PPM1K, SGK3, USP22, ATP5MF, ANTKMT, SDF4, ICAM5, TMTC2, IL1RAPL1, SYT13, PSD3, ERC1, NPTN, TSPYL4, CDC50A, SCG5, PNMA3, RYR2, DDX51, TLN2, PLCL1, WDR82, ADD2, HLA-B, CDK18, DGKZ, UQCR10, MOG, CNKSR2, ATP5MG, GPC1, BAIAP3, ETS2, ATP5IF1, FAM107A, CACNA1A, KIRREL3, DAB1, SUCLA2, APLP1, OXCT1, KCNMB4, JMJD1C, CYRIA, PTGES3, DDX1, KCNIP4, RPL37A, GALNT11, STAC2, CADPS2, RPS4X, PRKCB, RGCC, SYN2, MIB2, PRDM2, NDUFA8, ARMH4, AP2M1, PELI3, OGDHL, SARAF, CAMK1G, PNMA8A, GMFB, ATXN7L3, LAMTOR4, TCEAL6, RAB11FIP4, NDUFB8, ROCK2, OCIAD1, SPIN1, CHGA, ADGRV1, CALR, VPS28, RAB15, CFAP36, MAN1C1, CDK5R1, SLC12A2, ERMN, MAP1LC3A, CDS2, ROMO1, NDUFC2-KCTD14, EIF4H, VSTM2L, NRN1, SMAP1, ACSL6, ABCA2, KIF13A, CLDND1, CALM2, RPS6KA2, RBX1, MYL12B, CERS4, SNAP25, FRYL, EZR, NAT14, SPTBN4, PODXL2, SLC39A11, EPS15, RNF145, NCEH1, CDH2, LUC7L, ARHGEF9, RPS16, NFASC, NREP, FAIM2, PNMA1, ACTR2, CCK, ARPP19, KIDINS220, ERBB3, TMEM248, CLCN6, NDUFA12, A2M, GOT2, SLC17A7, HPCAL1, TENM2, GLUL, APP, GRK2, CAMK2D, NDUFS8, LGALS1, ABR, MAPK10, BCL2L2, IP6K1, AASDHPPT, DCC, SYT5, ITGB8, PRRT2, RABGAP1L, PRKCA, ASPH, CLDN11, CDK14, ELOVL5, SSH2, CHCHD10, LZTS1, MT1X, CAMK4, EEF1A2, ITPR1, GRIA4, RPL19, PARM1, TUBA1A, PAFAH1B2, SUPT6H, OMG, NDUFC1, NOXA1, FBXL7, SH3GL3, MICOS10, DSTN, IRS2, STMN2, G3BP2, TOMM40, FTL, DSCAM, TAX1BP1, TPI1, LRP1, B4GAT1, NUAK1, DUSP8, PTGES2, DSE, FGFR2, SMIM13, NRG1, SEZ6L2, GPS2, SV2B, PPFIA2, UBA52, MAP1S, KBTBD11, ANKRD40, PRKAR1B, SCN1B, RAP1A, NKAIN2, TUSC2, F3, SCN1A, ZBTB18, ENSA, RPL27A, IFITM2, H2AZ2, SLC27A4, TPGS2, SCAND1, PAFAH1B1, RHOC, TMEM132A, MBTPS1, PTPRG, TANC2, DLGAP2, EIF3I, PHACTR1, HES6, PDE4D, ITM2C, WAC, LONRF2, CAMK1, TNRC6B, RPS5, KIFC2, DPP7, ATP6V0D1, MT-ND4, TMEM178A, SNRPN, GABARAPL2, LAMP2, CLSTN1, RPS27, CMAS, TCF12, NPDC1, EPM2AIP1, DAPK1, TMEM144, CHGB, RTN4R, EPB41L2, DPP6, LRPAP1, ITFG1, TPM1, ACTN2, TSPAN7, RPL10, NUDCD3, PKM, CBX7, SPOCK3, RPS14, AP1M1, NBL1, B3GAT1, SNPH, NCAM2, WWOX, LSM4, CDC42EP4, ARPC2, PAK3, RANGAP1, KLHL32, MT-ND3, PPP2R5B, RPS23, ARF3, TXNL1, DUSP3, LY6E, TCF4, CTBP1, SCN2B, SLC25A4, RHBDD2, CELF1, RPH3A, RNASEK, ACSL3, CX3CL1, MSANTD3-TMEFF1, ITGB4, ARPP21, SLC35F1, SCD5, USP5, RAC1, ATCAY, CLSTN2, ATF4, CADM2, HINT1, PCDH9, FKBP2, ARL6IP5, MAP3K5, NAP1L3, PPM1A, RCAN2, CYCS, KHDRBS3, CNDP1, IPCEF1, PGRMC1, MYG1, KAZN, GNAI1, SERPINI1, PIP4K2B, TF, DCLK2, CHST1, HLA-E, UQCRFS1, AAK1, ANKIB1, EEF1D, APBB2, NELL2, NDRG4, GNG2, RPL28, SCN3B, KIAA0930, SEMA3B, SPRYD3, HLF, PACS2, CCNI, ATP5PF, GNAS, MAPK3, CAMTA1, MT-ATP6, PCDH7, PNMA8B, DBI, VSIR, PLP1, PLXDC2, FNBP1, CPNE5, TCEAL5, LYNX1, RBM6, KCNF1, SPCS1, PRKG1, CD47, OGA, CNTNAP2, SLC38A1, PTPRF, CLU, MMP17, DNAJA1, PINK1, OLIG1, SHISA4, FRRS1L, NAPA, CLTB, SPTLC2, EFR3A, DTNA, HPCA, ISG15, TRUB2, ZMAT3, MT-ATP8, KCTD16, PTPA, CSPG5, GIT1, NUPR1, CALN1, RALYL, RGMA, HS3ST4, MAGED2, TMEFF2, GATM, TMEM151B, LMO3, PDXK, PBXIP1, RPS15, DDX6, ATP6V1F, DNAJA2, DST, DOCK3, TMEM14A, FBXW4, SLC2A13, CCDC85B, ATP5MJ, COX7B, SIRT2, MDGA2, FEZ1, SPP1, DPH1, SNRNP70, SMAP2, GABRG2, RAB6A, AHCYL2, FAM171A2, SLC39A10, APBB1, SLAIN1, NAP1L1, COX6B1, KCND2, STXBP1, PRKACA, CCDC136, LDHB, HIP1, UQCRC2, ARL15, VSNL1, AP2S1, EPDR1, PDE2A, ARHGAP44, CKMT1B, PGP, ITCH, GOLM1, VPS13D, ARHGAP32, RPS18, RLIM, VCP, HSP90B1, DDX17, BSN, RAPGEF4, ARL2, SASH1, EPB41L1, TSPAN5, TMEM151A, CTSD, NARF, DYNLT3, ANK2, NDUFC2, MACROD2, FLOT1, TM2D3, SNCG, IFI6, TXNIP, NCK2, BCL11A, DLG4, MT1G, MAP1B, ITPKA, AQP1, LPP, AARS1, ARHGDIG, SHISAL1, TUBB3, AP3M2, NEO1, PIK3CB, RPS9, RAB3A, EDF1, GAD1, RPS8, PCDHA1, NAP1L2, INPP5F, RAB11FIP5, NRG3, RPL35, SLC25A22, MAP1A, CORO6, SUGP2, AP2B1, SYNJ2, SGTB, BBOF1, FMNL2, BBLN, RPS15A, SCOC, IPO13, GNAZ, HDGFL3, PPME1, BCAP31, FUT8, LZTS3, LMTK1, ARL4C, PRICKLE2, NDUFAB1, VDAC1, RAPH1, PCSK1N, EPN1, AHSA1, IFIT1, GRIA2, TLE5, PSMD4, CNRIP1, CAMKK2, PAK1, TOMM20, ZNF483, SRCIN1, ATP5MK, USP54, MAPK4, CNTN2, COX6C, RPL23A, SLC14A1, NR1D1, UBE2Q1, BTBD3, MYH10, SYNGR3, RAB11A, PRKACB, SYT16, COPS8, DIP2B, CTSB, MAFG, LNPEP, CCM2, GABRD, PDZD4, ECE1, TSC22D3, FASN, ARFGAP2, NFIA, CAMLG, TSPAN13, RNF187, PDP1, MYCBP2, TAGLN3, ATP8A1, MOBP, UBL5, TRAPPC6B, SNTG1, FAM217B, KIFAP3, BRINP1, MAT2B, DYNC1I1, OAT, VWF, CAMKV, NCDN, CABP1, SELENOH, SECISBP2L, NDUFA11, PGM2L1, ELK1, IFITM3, WIPF2, SREBF2, BAZ2B, FXYD6, PSMB5, RHEB, SCAMP5, GPR158, PHLDA3, KALRN, ROBO2, RNF13, CIT, GDI1, MAP7, WSB2, ATP6V1E1, QDPR, FAM219A, DMTN, PDXDC1, SMARCA2, SIPA1L2, PKIA, HEPACAM, KIF3A, PPIA, NTRK3, RPL24, SERINC1, PBX1, DEPP1, HACD3, HIVEP3, AGAP2, IDH3G, STK25, DIRAS1, STAU2, CDK19, ATP5MC1, DSCAML1, NAA38, IGIP, PREX1, GPRASP1, LRIG1, KIAA1191, ERI3, GNG3, LARGE1, COX5A, GTF3C1, SSBP3, SYT1, MCRIP1, MTCH1, TMEM132D, GNB1, NDUFB2, BAIAP2, CA11, YWHAE, DDAH1, PHF24, CPNE6, WASF2, CADM3, DLGAP1, FOXO3, CCP110, ADAP1, DDRGK1, DYNLL1, CDK5, CKMT1A, BNIP3, CLDN5, BABAM1, KCNA2, FHL1, PDE4B, UCHL1, OPCML, TNPO2, GNAO1, SLC2A1, BTBD9, NT5DC3, ATP6V0B, BASP1, TPM3, SLC4A10, KIF5A, NECAB1, MT-CO3, CASD1, TAFA2, L1CAM, AUP1, PLEKHB1, GLRB, NECAP1, PRUNE2, RPLP1, ST8SIA5, APOLD1, TM9SF2, HAGHL, NLRP1, SLC8A2, RPL36A, GABRB2, UBE2B, HCFC1R1, PTPRN2, MRFAP1, CELF5, HIVEP2, NPC2, RPL37, NDUFV1, OTUB1, SLK, ACAP3, VXN, DYNLL2, RBFOX2, CLIC4, IGSF8, LARP1, SORT1, ZFHX3, TESPA1, UBE2V2, PSAP, MT-ND4L, PI4KA, SRI, STOML1, PTOV1, CDKL5, MAGI2, LANCL1, TRIM9, ANGPTL4, DOC2A, GPX1, MCF2L, CTIF, ATP2B2, DHX30, PPP2R1A, SLC60A1, LDB2, PFDN1, ZNF25, CADPS, TUBA4A, ELMO1, MAL, SCN8A, CHCHD2, TMCC2, TMEM14C, LRFN5, ATP2A2, ALCAM, DCTN1, CAPNS1, CARHSP1, RAB26, ABI2, MTPN, SLC1A3, SKP1, CACNA1I, RHOBTB2, COL26A1, NR3C2, STMN1, FBLL1, CUX1, LARP6, SSBP4, OXR1, COX14, CAMTA2, PSMC5, CANX, ACTL6B, KIAA1217, PSMC3, SNCB, ADGRL3, RGS12, GPI, PLLP, ARHGAP21, CRTAP, HS6ST1, SLC6A1, LINGO2, TTYH1, RABL6, LGMN, SLC25A3, PFN2, STX1A, JPH3, GALNT17, GOLGA7, KLC2, RBFOX3, RPL14, MRPL41, ACTN1, PSMB2, ARHGDIA, MATR3, EDIL3, RPS26, GRIA3, FUS, SLC25A36, CA10, GLS, UQCRB, CACNA1E, MRPS21, MGAT5B, PTPRS, ATXN7L3B, CAP2, KIF1B, IQCJ-SCHIP1, HSP90AB1, CNR1, RNF130, ATP5PO, MT2A, RETREG2, DPYD, NPTX1, MLF2, GNPTAB, MGST1, CHMP4B, PHGDH, DNM2, MAPK9, CDH8, SPARC, ATP2B3, PIP4K2A, NDRG1, NCOA7, PIP5K1C, PUM1, ARF5, SATB1, SSU72, NRGN, ARL8A, NENF, PEG3, IGSF21, PMP22, ERC2, GDI2, TOLLIP, CDH18, UBXN6, RABGAP1, PAPSS1, RASGRF1, TMEM165, BEX2, BEX5, TSC22D4, PNKD, APOD, ATP5F1D, BEX3, DYNC1LI2, ATP13A2, NDUFA3, TMEM9, THY1, SNN, MICOS13, PTMA, MDH1, CAMK2B, PPA1, OLFM1, MT1F, NDRG2, SPARCL1, ATP5MC3, HS6ST3, PEA15, YWHAH, NDUFA1, SYP, PNMA6A, ADGRL1, TPPP, GRIN1, LRRC8B, UBE2M, ITGB1BP1, CDH12, TIMP3, ATP5F1C, STIM1, RUSC2, CENPB, LMO4, DNM1L, PRKCZ, KCNC2, SYNPR, LHPP, MFSD12, LRP11, TMOD2, AMPD2, MZT2A, PHYHIP, SLC9A6, CXCL14, PCSK2, CRY2, CIRBP, GNAL, MVB12B, STOX2, CALM1, EIF5B, NISCH, NSF, GADD45GIP1, KCNT1, HPRT1, DENND5A, TMEM259, PSMB7, PLEKHB2, TIAM2, ARAP2, RTL8C, AARSD1, TAFA5, CPE, ATP6V0A1, HSPE1, SH3GL2, RPL21, DCLK1, BAG6, CRKL, SYT7, PDZD2, SIN3B, CCDC88A, FMN2, FIS1, KIAA0513, MRFAP1L1, FAM168B, RPL39, NDUFA10, SUMO3, HMGCS1, PGBD5, GALNT9, RELL2, COX5B, ENTPD6, RAP1GAP2, RPL7L1, ENO2, VAMP1, PTPRN, HTR2A, ST8SIA3, SH3BP5, UBE2Z, NOS1AP, CDH22, HSPA12A, CCND2, DNM1, TIMP2, PTK2B, THRA, FTH1, RPL30, KCTD2, FBXW7, RPL11, ARHGAP23, H3-3B, RPL15, UBB, HSPA8, RPRML, SDHA, CUTA, MAPT, BCAP29, SYT11, RAMP1, UQCRQ, SH3BGRL3, MAP7D2, H1-10, MFGE8, MGST3, PPFIA3, SLC44A1, TMEM38A, LDHA, ATP6AP1, ZFAND5, SNX10, TMX4, PHLPP1, BTBD8, ADIPOR2, VAMP2, SLC8A1, PSEN1, BSG, GRIPAP1, NUDT21, PDE1C, RPL26, RNF220, ZFTRAF1, GAB2, COPRS, SNCA, GFOD1, SLCO5A1, ASPNAT, MSI2, CELF4, NRCAM, PPP2CA, LIMK1, CDS1, BRINP2, UNC5A, SV2A, LMTK3, BMERB1, MAP2, PRDX5, AUTS2, NLK, COPA, FCHSD2, CD74, ATP1A3, NCKIPSD, TTC9B, SPOCK2, ADGRB2, MT-CO1, SCRN1, HFM1, NDUFS3, NMNAT2, SLC12A5, GPRASP2, GABARAPL1, EFHD2, HPCAL4, MAPK8IP3, MAL2, SGTA, PPP5C, CHRD, HSBP1, SMYD3, ARFGAP1, CCDC92, TMEM132B, ITM2B, NME1, CD99L2, CALM3, ZBTB16, SYNPO, OAZ1, CDH13, PEX5L, CDK5R2, SNX3, ACOT7, INA, LGI1, VAPB, FGF12, SSTR2, CAND1, GRIK5, CDKN2D, NEFH, GSN, HABP4, ZNF365, SESN3, UBE2QL1, DIRAS2, RFK, COX8A, CYP46A1, DMXL2, ATP5PD, TCEAL2, MYO5A, CSDE1, AMER2, ATP1A1, CALY, ZSWIM6, DCAF6, CACYBP, EMC4, TUSC3, IPO5, ARNT2, SEMA6B, GUK1, CACNB2, HSPA9, ELAVL2, QKI, NPAS3, GPS1, KCNV1, GALNT16, CRACDL, EIF1AX, ACSS1, ZNF385B, ELOB, PEG10, GABARAP, FAM131A, TCEAL7, NUCKS1, COX6A1, CHRM1, MARF1, ATRNL1, TRAPPC1, ANXA11, AK5, LRRC4C, FADS1, KCTD17, UBE2N, NEFL, ACER3, MZT2B, COL5A3, SYNGAP1, ITPKB, CLCN4, NDUFB10, CNTNAP1, NAP1L5, VPS35, MEF2D, GOPC, RASD2, ADGRB1, KCNK1, ACTB, PDE1A, GUCY1B1, RCN2, HSP90AA1, CUX2, ACTR3B, SELENOP, KLF13, RPL38, RIMS3, MAST1, JUNB, PXK, IGFBP7, PLEKHA5, UQCRH, SOD1, FAM171B, NPC1, SPOCK1, FGF1, PPP3CB, UGP2, KCTD1, MT1E, MATK, CHN1, RBPJ, CRLF3, KLHL5, HRAS, NPTXR, CNST, ARPC4, ATP2B4, SIK3, MAPK8IP2, ENDOD1, ABHD14A, NFE2L1, RPS17, TBR1, NCOR2, PSMA7, MT-ND6, AIF1L, CAMK2A, HNRNPH2, SYN3, RPL31, RPL7A, RPLP2, IQSEC2, AKAP11, PITPNA, MTLN, CSGALNACT1, ARHGEF4, TJP1, CBLN2, BRSK2, SLC25A46, RTN4RL1, NAV3, SLITRK5, HIPK2, CXXC5, CD200, MTMR6, ABCA3, SAMD8, GRM5, NDUFB3, MORF4L2, EML6, ASIC2, CDH10, NEFM, TRMT112, DGKG, IP6K2, AGAP1, CDH20, RAB40B, KIF21A, TSPYL1, TMBIM1, MBOAT7, DDB1, TMT1A, GABRA5, JUN, CDC42SE2, SELENOM, SLC25A11, HNRNPA1, GAB1, SCG2, RUNDC3A, CCT8, LMNA, TNRC6A, APBA2, PDPK1, FEM1B, EVL, SYNGR2, ATP6V1C1, SVOP, RAN, MORF4L1, HBB, CHMP1B, HSPH1, ACADVL, UNC13A, UNC5D, IDS, SLC6A7, MID1IP1, PCDH17, DNAJB2, ADAR, HOMER1, GALNT8, CYFIP2, HIGD1A, FKBP4, CAMKK1, MT-ND5, TMEM35A, TMSB4X, RBFOX1, GPC5, ISCU, RPL4, MAPK1, LSAMP, MARCKS, STARD7, ALDOA, ULK1, NAA60, AP3B2, POLR2E, GPRC5B, CHD5, NEUROD2, RIMS1, ATL1, NRBP1, PKD1, FIBP, CRIP2, ACTR1B, RTN4, OCRL, GRIA1, PSMB4, ACVR1B, MEF2C, AEBP1, CNTNAP5, NEGR1, NDRG3, NME1-NME2, TTC28, RAP1GAP, NARS1, MAP4K4, GABRB3, NDUFA2, PIGQ, SESN1, BRSK1, FAM81A, CNP, YJEFN3, ZBTB20, MPC2, GCC2, COPS7A, ERLEC1, NUDT3, ADGRB3, RUSC1, ABLIM2, NAPB, PITHD1, ETNK1, PSD, FKBP8, PRKCE, RPS29, PRKCG, ZFYVE27, RPRD1A, CACNG3, NDUFB6, HBA2, PHLDB1, ADCY1, CAMSAP2, MARCKSL1, PFDN2, SEMA7A, METTL26, ATP1B1, MMP16, COX7C, KCNQ5, MLC1, NRXN2, DCAF11, DRAP1, UBQLN2, TSPYL2, NUCLEOLIN, MACROH2A1, ANKS1B, ERBB4, ARPC5L, KNDC1, NOVA1, PRNP, FHIT, C14orf132, AQP4, BSCL2, ERBIN, MRTFB, NICOL1, PRKAR2B, NCKAP1, YWHAB, GPM6B, SULT4A1, OGFRL1, DDR1, KCNQ3, PIK3R1, DKK3, ARL6IP1, PDE4A, CLTC, TUBB4A, ATP9A, INSR, ABAT, LRATD1, AAMDC, ST6GALNAC5, APLP2, BAD, CDIP1, MYT1L, KCNH3, TPD52, FLRT2, KIF3C, CRMP1, SRPK2, PTMS, PRDM8, UBE2E3, RPL7, KTN1, RPS6, C1QBP, C1orf216, PLPPR2, CSRNP3, EEF1A1, PRDX2, CACNA2D1, FAM3C, SUMO2, FAAH, DYNC1I2, ENPP2, ACO2, TOMM70, ADD1, SLC1A2, PFDN5, RDX, S100B, LMBRD2, HAGH, NSG1, RORB, TRIO, NEDD8, CLIP3, NDUFS5, TMA7, ZCCHC24, DCTN2, PPP1CB, TMEM25, KAT2B, ANP32B, ATP5F1B, WASL, GDA, COPS9, CNTN1, DNAJC6, ATXN10, CRLF1, NDUFB9, RNF11, MTUS1, CTXN1, NCAM1, CACNA1C, HNRNPU, CKB, COX4I1, ANKH, ZMIZ2, CNN3, RNF208, MAP2K2, NNAT, PSMD3, CPNE4, LAMP1, VPS41, COXFA4, ADAM11, JPH4, ADAM23, GRINA, TUBB, MACF1, ARF1, TMOD1, TTYH2, REEP2, FGF14, RGL1, GRIN2A, NDUFA5, ZYG11B, MAP3K12, GRID2, RPL9, OPTN, WNK1, LDOC1, NDUFB4, SLIRP, HAPLN2, PSAT1, MAPK11, FRMD5, TRIM2, AKAP8L, PICK1, KCNQ2, PRMT2, TRNP1, DNAJC5, ARPC1A, RFX3, ATP5F1E, SPTAN1, TPRN, PARK7, CDC42, NSG2, NRSN2, TMEM127, NDFIP1, AURKAIP1, SHC3, CHL1, EPB41L3, MT-ND1, PEBP1, SGK1, AMPH, CDIPT, DDA1, CACNB4, C2CD2L, PPP2CB, PADI2, USP11, RPS11, C1QTNF4, TOM1L2, RIC8A, PAQR8, WIPF3, C12orf76, ZNRF3, CAMK2G, IGFBP5, MAST3, DBP, KCNAB1, CTNNA1, PTP4A2, SYN1, MBP, CREG2, KCNJ3, ATRN, SHTN1, RPS20, SCYL1, GFAP, CAPRIN1, RRAGA, KCNMA1, CSMD1, TUBB4B, ADARB2, LRP1B, NQO2, RAB11B, TMSB10, NDUFV2, ZFP36L1, SYBU, GABBR1, TCP1, RAPGEF2, PET100, MAGED1, UBE2K, MT-CYB, DHCR24, CLVS2, DLG1, STAT3, TRIM44, HNRNPA2B1, PSMD8, SH3GLB2, STEAP2, TAFA1, ATP6V0E2, ARL8B, TUBB2A, RAB2A, ZDHHC22, TMEM178B, CLPTM1, NDUFB1, SCD, KLHL2, DGKB, VDAC3, MT-ND2, KCNAB2, TMEM130, ATP5F1A, PGK1, SIPA1L1, NDUFB7, MTURN

Column: 41467_2024_54715_MOESM5_ESM.xlsx-L1_Moderate_vs_NA-Gene_name
Genes (1039): AHNAK, KHDRBS3, ARMH4, CRIP2, RAB3A, ST18, ERBIN, WSB1, PLEKHB2, RPS15A, UBXN1, NEFM, RPL14, ECE1, REEP5, SMAP1, FAM219A, HNRNPA1, PLP1, STAT3, ITGB4, MRPS21, RALY, ARFGAP1, TMOD2, KLHL2, RPS7, HDAC9, TUBB4A, GPS1, CTSB, CABLES1, MYL6, ALDH2, KBTBD11, ZNF365, CST3, ARPC4, ST6GAL1, PCMT1, C1QB, TEF, OPCML, PKIA, CCNH, NPTXR, EEF1B2, AZIN1, CARM1, RSRP1, NAA38, CCND2, ATP5IF1, DPP7, CYB5R3, NUPR1, DLG1, ARHGDIA, CAMKK2, UBAC2, RNF187, DTNB, SCRG1, CNTNAP5, MTURN, PHPT1, GRM7, CELF4, MAP1LC3A, MAPK9, VPS28, ESYT2, PBXIP1, PSMC5, RALYL, SERPINE2, COMMD1, NSF, BTBD9, KIAA0930, CLSTN2, COMT, DUSP8, RPS27, WLS, MGAT4C, ZFTRAF1, NF1, MT1E, IGSF8, SLC44A1, SLC38A2, IDH2, MT-CO1, RHOT1, CUX1, MAP7D1, PRDX1, BCAS3, TRMT112, ALDH1L1, MADD, NCDN, ABHD12, HSPH1, HOOK3, SYT1, NR3C2, MT-CYB, SLC20A2, BEX2, IFITM3, FTL, TAGLN3, FAU, RBFOX2, NLGN2, GRIN1, TRAPPC9, FADS2, EML6, SUPT5H, ASAP1, PURA, ERC1, FOS, RPL23, WDR82, GRB2, PCNX2, RACK1, LRRFIP1, FAM107A, IFITM2, PER1, SNPH, BAD, DAG1, SLC1A4, CYFIP2, NUMA1, TMEM132D, HEPN1, HSPA1A, COX5A, CSNK1E, AGBL4, YIPF4, LUC7L, SELENOM, MAFG, TXNIP, GPR37L1, SNX29, RTN3, KCNJ10, GNAL, EFHD1, TBR1, SYN2, INPP5A, NEFL, NUMB, TSPYL2, RPL35A, COPRS, RBM14-RBM4, RPS4X, HLA-A, AQP1, CDC34, PAQR6, CALM3, UCHL1, SAMD4B, MAP2K4, RASGRF1, SOD1, RPL36A, S100A13, CRLF3, LRRC8A, SDHA, CSRNP3, ACAP2, FUT8, OGDH, EIF1AX, ERBB4, TPST1, GDF1, NDRG2, CDIP1, PLEKHM2, ANAPC11, WSB2, MRPL41, PLXND1, RPL30, DPYSL2, WBP2, CLSTN1, SERF2, ATP6V1A, DKK3, RAB1A, RPL31, HPCAL1, TUBA1B, HNRNPDL, GPR75-ASB3, NRXN3, FOXJ3, APP, KCNH3, RNF130, SBNO1, RPL7L1, CLU, RPL29, SLC39A11, TRIM8, RAB11A, AEBP1, CCNI, SMIM29, HOPX, HTRA1, HSPB1, BMPR2, UQCRC1, RPL23A, FDFT1, PRKCSH, UBE3C, PTN, CDH2, CAPZB, NDUFA2, ALDH7A1, ZMIZ2, ICA1L, MLF2, DPP6, PARD3, INF2, CRY2, PNKD, RPS23, RPS5, TRIM28, HNRNPA3, AP1B1, ASRGL1, SVOP, CCDC124, RPS24, RPL41, TCEAL2, NPTX1, LHPP, MZT2A, PKNOX2, HLA-C, DCLK2, ARPP19, HBA2, HPCAL4, EPHX1, RPL24, SRI, FBXL7, NGEF, IP6K1, NIPAL3, CALM2, PPP2R5E, CLCN7, NSG2, RAPGEF3, EDF1, SYNPO, CKB, MT-ND3, NLRP1, PAIP2, AHCYL1, CHRM3, PRUNE2, GDA, MGST1, PIP4K2A, MAGED2, BCAS1, RPL19, RGS7, DCTN1, LGALS1, APOE, CDKAL1, SEMA4D, EXOC7, TF, POLR2A, VGLL4, MARCKSL1, DAB1, MAPK8IP2, RGS4, UBA1, PLEKHA5, NAT14, CSDE1, RPL18, FLNA, ANGPTL4, ABAT, TMEFF2, PTPRZ1, ETNPPL, ATP6AP1, DNAJB1, RPS10-NUDT3, BNIP3, MOAP1, LDB2, MRAS, PAK1, GADD45B, SH3GL2, CTXN1, RXRA, LRP1B, ABLIM1, SLC3A2, RHPN1, IGFBP7, FTH1, MARK4, RAB6B, H3-3B, GALNT17, DIAPH2, TPRG1L, SLIT1, PFDN2, ADD1, LMO3, LAMP2, RPL11, RPL28, GNAI2, MRPL20, CD63, DIP2B, GNPTG, LZTS3, BTBD8, ADAP1, RPS13, CACNA1A, PPP3R1, UNC5A, CPE, DHCR24, GPC5, FLOT2, MBNL2, RHOBTB3, MIDN, RPS25, MT2A, CALD1, SLC2A1, GFOD1, SCYL1, HTT, PCBP4, PXK, PTK2B, POLR2L, EPAS1, ANKRD30BL, RPL36, ARF1, BIRC6, AURKAIP1, HSPE1, TOMM7, PPFIA2, ALDOC, BRWD1, DGCR2, UBXN6, FMN2, DIRAS2, TMSB4X, LRP4, RPS6, DMTN, SCAI, CRMP1, SORT1, CYC1, CAPNS1, TAFA1, EGFL7, SUGP2, PRDX6, NOVA1, CTDNEP1, RPS8, CLIC4, CHCHD10, ITGB8, HGS, AP3B2, USP47, SYNPR, AGT, ZFAND3, AIFM3, PLCB1, RCC1L, MID1IP1, APMAP, GRID1, RPSA, CLPTM1, SLC38A1, CAMK2N1, PLCD3, KANK1, STMN3, HSP90B1, PITPNC1, FADS1, CRLF1, CASKIN2, SDCCAG8, KIRREL3, COX7A1, SIPA1L1, WDR83OS, MAPK4, RER1, SCD, C11orf58, NDUFA10, SDC4, PHYHIP, GPS2, STX1A, NTRK2, SV2A, CAP2, NDUFAF8, CRYAB, WARS1, GFAP, KCNA2, RCN2, PINK1, MT-ATP8, QKI, AK5, TPCN1, FARP1, FAT3, PTPA, C1orf115, KNDC1, MLC1, A2M, MAP4, FXYD1, ADD3, SYT7, SPIN1, FGFR3, HS3ST4, ADIRF, B4GAT1, EEF1A1, DAAM1, MAPRE3, SNED1, ABCC5, MYO5A, NCAM2, PFKP, PLEC, MYH9, SPIDR, TTYH1, OPHN1, PPP2R1A, RPS20, SFXN5, ACAP3, SEC61A1, PACSIN1, FXYD7, CCDC92, AKAP8L, RPL7A, BCLAF1, SLC4A10, FGF12, RABGAP1, MAST4, SEMA6B, GALNT11, DDIT4, NT5C2, ITM2C, ARHGAP21, RPS2, SLITRK4, B2M, CPLX1, KCNJ3, ATP2B2, ARHGAP1, SAT1, SDC3, BBOF1, TNIK, TSC22D3, CSMD3, SELENOP, SLC6A7, RPL18A, SPATS2, MAZ, PPP1R1B, LMBRD2, UQCRH, METTL26, SLC12A2, PDZD2, IGF2R, TSC22D1, PDS5B, EEF1A2, APLNR, PTBP1, TPT1, RABAC1, ADORA1, PPM1B, RPLP2, MFSD12, RPH3A, RALGAPA1, RPS15, PCBP1, ACTN4, ATP6V1G1, MAP1LC3B, GNAS, LRRTM4, RHOC, PRICKLE2, PIGQ, ADK, HLA-E, TUBA4A, RPL6, RYR3, TAGLN2, KIAA1191, SCRN1, ATL1, MGST3, ITGA7, GLIS3, USP11, CDH10, FBXL19, CIAO2B, SPAG9, SLC25A6, MT1M, ARL3, TUBB2B, SERP1, NPTN, DGKG, CDH12, ENTPD6, NDUFAB1, MBD5, RGCC, SF3B2, EPHA6, SPOCK2, GPHN, TAOK1, AP2A1, AHCYL2, P4HB, HS6ST3, DOCK4, HM13, ANXA11, MT-ND4, TMED9, CBR1, MFGE8, CTSD, MT1G, MICALL2, GPX3, NFIC, HDAC4, DCTN2, MAOB, RGS5, UBE2H, ACADVL, RAPGEF1, ZNF483, CCT8, RPS19, ZFPM2, DPP10, EFR3A, DGKB, COX7C, BABAM2, PTPRG, HHATL, RNPS1, NAPB, BRAF, CNTN2, FRMD4A, PTPRJ, YWHAG, NME1-NME2, NRG1, PRXL2A, GLS, STOM, GPR155, WDR7, PNMA3, RPL38, CDC42EP4, NPAS3, SKP1, RASD1, C11orf96, SLC14A1, SLC24A2, SLCO5A1, RPS11, ADD2, NRDC, AP3D1, CXCL14, SH3GLB2, H2AZ2, RPL37A, C3, FSCN1, TUBA1A, RPL17-C18orf32, OTUB1, ADGRG1, GALNTL6, GSN, CRIM1, S100B, WASF2, SCG3, PRKCG, APC2, ATRN, ETFB, JPH4, GSTM3, RPS17, SERINC1, HFM1, EIF3I, CD81, PPP1R16B, MTDH, LGI3, ATP6V0D1, ATP1B2, NPDC1, NACA, RPS9, SRRM4, AUP1, CACNG3, TIAM1, UPF1, RGS12, CLIP3, RPS26, SHANK2, LRFN5, NAA10, COXFA4, TMBIM6, ACTR1A, F3, CHGA, SGIP1, RPL37, EIF5B, FAM13B, TMBIM1, IQCK, DNM1, BBS2, FTO, FAF1, SEMA3B, FLRT2, PLEKHA1, PTPRK, TACC1, NME1, POU2F1, DUSP1, METRN, HDAC5, PNPLA6, CDK5R2, HBA1, ARF5, GNA12, RPL27A, SETBP1, TRIM37, RPL10, NEURL1, UNC13A, MAST3, GBF1, RUSC2, SESN1, NDUFC1, RAPGEF5, GAP43, SPOCK3, TMEM245, TMEM132A, PPP1R14A, GAS6, HLF, PARK7, GLUD1, CDIPT, SAMD8, CACNA2D1, LRPAP1, NEDD8, CABP1, FOXP1, SLCO4A1, PDLIM5, ADGRL1, ATP1A2, GPC1, HSPA1B, ZFYVE27, SHC2, ADCY2, LPP, ATP5MC2, R3HDM1, SPP1, RHOBTB2, IFNGR2, SELENOO, SLC4A4, RNF216, TCEA2, PDE4DIP, COL5A3, MYRF, RPLP1, MAML2, ILK, EPN1, RHEB, TPP1, USP22, TENM2, NCOA7, ID3, BSG, GPR162, SUB1, MAP3K5, FKBP5, ADAM22, KRTCAP2, DNAAF9, YPEL5, DCXR, YWHAE, PRKCZ, SRP14, NTRK3, DCC, CLDN5, RPL32, TPD52L2, ATXN2, SORBS1, BAIAP2, RPL15, RPL12, PAK3, ACSS1, IFI27, TOM1L2, PLPP1, HIPK2, PGAP4, CIRBP, TECR, BEX3, H1-10, SF1, RPS14, SLC44A2, TSC22D4, YWHAB, ST6GALNAC5, VPS41, CADM3, IFI27L2, TIMP3, FUS, FKBP2, MT-ND6, LANCL1, LMTK1, NAP1L2, ITGAV, CSRP1, HAGH, RFX4, CLDN11, RPLP0, CACNB2, JMJD1C, KIF3C, TMEM259, NBL1, EDIL3, SNTA1, DAAM2, ZNF609, MXD4, SDF4, DHFR, RTN1, VTI1A, HRAS, LINGO2, CHMP2A, ACTG1, GADD45GIP1, CNDP2, TNRC18, SLC1A2, HBB, BTBD3, TXN, RPL13A, PTGDS, REX1BD, NAPA, RPL8, NDUFA3, PCDHGA1, ACOT7, SYT4, PC, DTNA, ATP6V0B, ADGRV1, DNM2, QDPR, CEBPB, PRKCA, OMG, ZFHX3, CLCN6, PTTG1IP, GUK1, SCN1B, RPS3, MCL1, DEPP1, ELK1, FAM20C, PALM, WASF3, ALDH6A1, ENAH, CALR, PIAS1, COX7B, RPS3A, PI4KA, SHISA5, SSR4, MMP17, ZCCHC7, EFR3B, IRS2, SOD2, SPARC, DDB1, NRSN2, SLC25A4, ATP6V0E2, SHC3, VXN, RPL13, RPS16, SLC8A2, DTX3, RABL6, LDHA, ZNRF3, EIF4G1, MAP3K13, FLT1, CNRIP1, ATP6V1F, NFE2L1, ENHO, CRTC1, DDX3X, EXT1, SOX9, UNC5D, ID2, TBCB, PCSK1N, ITPR2, ABR, LY6H, LRP1, EHBP1, PTPRF, IMMP2L, STMN4, GDI1, SCN3A, SLC17A7, CBFA2T2, RETREG2, ZBTB35, CEBPD, PLEKHO1, LYNX1, KHDRBS1, ITSN1, BAIAP3, CCSER1, RAP2A, RPL10A, AMER2, ATN1, SEC14L5, SLC6A17, C6orf89, YWHAH, VWF, FBXO33, DYNC1LI2, TUBB4B, TMEM144, NTM, ARB2A, SLCO3A1, SORBS2, PPM1K, SGTA, FYN, R3HDM2, RELL1, PLPP3, LRRTM3, PON2, ARID4B, HSPA12A, LAMTOR4, ADAM11, DIRAS1, TMA7, TPPP, YWHAQ, TMEM9, COPE, ENG, G3BP2, PPDPF, SLC35F1, XRCC6, TBCA, TSPYL4, ARNT2, SQSTM1, RNF144A, VIM, SBF2, ATP1A3, APLP1, UBR2, RPL26, ADGRL3, SLC27A1, ATG7, NUCB1, NCEH1, VSIR, RPL35, SLC1A3, PMP2, TMTC2, FAM131A, MARK3, MEF2D, SLC43A2, MSI2, RPS18
